Paper: PMC6004460
Gene lists read by software from the paper's tables and supplementary files (Rummagene). Names were converted to human gene symbols, whatever the organism studied; row order is not kept.

Column: pnas.1722565115.sd01.xlsx-Summary-factorName
Genes (492): EMSY ZNF266 PRPF4 CREB3L1 ZFX SMARCA5 MEF2D GLI4 CEBPD TRIM24 HHEX RING1 ZNF592 ZBTB33 TBX21 ZNF121 ZNF692 KDM1A ZNF558 ZNF792 TBL1XR1 HDAC2 NR3C1 RAD51 ELK4 ZNF701 ZNF48 RARA CTCF ZZZ3 KDM4A FOXP1 ETV6 ESRRA NFYC ZNF324 KDM6A CBX8 ZBTB8A NCOA1 KLF17 BRF2 ZSCAN18 ETS2 MXD4 ZNF493 THRB MCM5 BACH1 SP3 FOXP2 MTA3 CHD2 ZNF223 SREBF1 TGIF2 CTBP2 KDM4B KLF5 YY2 PRDM12 KLF7 ILK SP2 ZNF652 GATA1 BDP1 THAP1 MAZ MCM3 TRIM28 SLC30A9 ARID3A ZNF101 KAT2B ZNF366 IRF1 MLLT1 SOX13 DNMT1 NRF1 BCL11B GTF2F1 ZNF26 ZSCAN29 EP300 SIX4 ZNF394 HDAC6 ZC3H11A NFE2 ZNF263 SCRT1 ZNF512 IKZF1 TBX3 NFRKB RBAK ZNF433 WDR5 NFE2L2 POU5F1 MAFF ZNF644 JUND POU2F2 E2F5 SMARCA4 BRF1 MIER1 SP4 GMEB2 KAT8 YBX3 ZNF785 ZNF83 RBBP5 POLR3A DMAP1 ZNF24 TAF7 NKRF ZNF280D ZFP69B USF2 ETS1 ZNF19 SAP130 ZEB1 ZNF140 ZNF654 MIER3 HIC1 FOXM1 RUNX1 MAFG BHLHE40 ZNF341 TCF7L2 KLF13 ZNF766 ZNF16 ZBTB26 ZNF707 BMI1 ZFP64 THRAP3 ZNF670 ZKSCAN1 ZMIZ1 ZNF76 ZNF169 FOS ZBTB2 ETV1 IRF3 ZNF501 RFXANK MITF ZNF843 NR4A1 ZBTB40 CHD7 TCF7 SIN3A CREM SMAD1 ZNF316 IRF4 LARP7 TRIM22 ATF1 TOE1 MAX KLF16 STAT5A JUN HLTF ZNF207 ZNF146 PAF1 ZNF518A GLIS2 TSC22D4 ZNF404 HDGF BCOR ATF2 ZNF488 TSHZ1 ZFP36 ZNF211 SIX5 TFDP1 INSM2 ELF1 CBX5 NSD2 ZNF589 CAVIN1 DNMT3B ZNF197 STAT1 PHF8 GTF2A2 MEF2A GABPA ZFP37 POLR2A ZNF362 PBX3 NR2F6 MYBL2 NR2C1 ZFP3 HSF1 ZNF318 NONO SSRP1 IRF2 ATF7 ZNF335 SP1 EZH2 BRCA1 HLF ZKSCAN8 ZNF384 ZBED1 DEAF1 RCOR1 DIDO1 THAP11 MEIS2 NCOR1 ZHX1 ZNF23 ZNF658 ZHX2 TCF3 BCL11A BRD4 ELF3 ZBTB20 RNF2 RFX1 SOX6 ZNF580 MAFK CEBPA SMARCE1 ZMYM3 SREBF2 NBN MCM7 TEAD2 CEBPB ZEB2 FEZF1 CTBP1 ETV4 ZNF747 ZNF133 ZNF202 ZNF423 GATAD2B STAT2 ZNF548 TEAD4 FOSL2 KLF4 ZSCAN23 ZXDB MIER2 ZNF547 RXRA MTA2 ZNF740 EGR1 ZNF143 SMC3 KAT2A SUPT5H DRAP1 CEBPG HOMEZ ZNF138 CBX3 NFIL3 MBD2 RAD21 CUX1 MLX ZNF292 SUZ12 LEF1 NFIC PBX2 CHD1 RELA RFX5 PML TAL1 SRSF3 ELK1 E2F6 CREBBP GTF3C2 USF1 ZNF530 ZNF610 ARID4B ARNT MYB PAX5 MXI1 ZNF157 E2F4 STAT3 TAF1 TFAP4 SIN3B TFE3 EBF1 NR2C2 HNF1A TEAD3 ZNF416 E2F1 BCL3 ZNF791 ZNF837 PHB2 CREB1 HNF4G SIRT6 ZNF623 ZNF217 KMT2B GATAD2A CREB3 ZBTB17 NR2F2 ZBTB11 YBX1 ZBTB10 ZNF354C JUNB ZBTB48 AEBP2 PRDM2 RXRB FOXA3 SPI1 WT1 ZNF585B SETDB1 SUPT20H KLF9 ZNF302 ZNF584 ZBTB49 ZNF704 ZNF391 MGA ZNF639 PRDM4 ZNF274 PLRG1 DEK CHAMP1 ZBTB1 SMAD5 HMG20A HBP1 YY1 ARID1B MNT RERE SOX5 HDAC8 MYC KLF1 DROSHA FOSL1 ZNF511 PATZ1 ZNF407 TBP ZNF155 ADNP GFI1B CBFB SAP30 EGR2 NANOG MYNN ZNF514 CDC5L MTA1 HES1 ZNF524 NEUROD1 ATF4 CBLL2 NFXL1 CSDE1 FOXJ2 FOXK2 OSR2 MEF2C MBD4 L3MBTL2 HINFP ESR1 SALL1 EED ZNF18 ZNF680 ZFHX2 SCRT2 GLIS1 ZFP41 FOXA1 RUNX3 EHMT2 SP5 SRF IRF9 NFE2L1 ZSCAN9 ZSCAN16 ZNF697 NFATC1 REST ZNF175 HMBOX1 SP7 OVOL3 ZNF239 GATA3 FOXA2 PRDM1 GATA2 SMAD2 KDM5A ZNF280C ZNF2 KLF11 PTTG1 ZNF600 POLR2H ZNF687 RCOR2 BATF DPF2 COPS2 ZC3H8 TARDBP TCF12 CBX2 UBTF CBX1 CHD4 HNF4A NR2F1 GATAD1 ZBTB7A CEBPZ ATF3 PKNOX1 ASH2L TEAD1 ELF4 PRDM10 GATA4 DDX20 CTCFL MIXL1 HDAC1 ID3 HCFC1 GTF2E2 KDM5B PYGO2 KLF8 ZSCAN5A ZIC2 ZGPAT ZNF664 BCLAF1 TRIM25

Column: pnas.1722565115.sd01.xlsx-Details-factorName
Genes (155): BATF RUNX3 E2F1 ZNF263 FOXJ2 CEBPB CHD2 L3MBTL2 SOX5 SAP130 ARID4B ZNF280D FOS KDM6A KAT8 ZBTB7A NR2F1 CTCF MAFF TCF7 TCF7L2 NRF1 FOSL2 SRSF3 CEBPD NR2F6 ZNF580 GATAD2A EGR1 TAF1 MAFK KDM1A ZBTB33 ZBTB26 MAX KDM4B ZNF274 NR3C1 CREM EP300 STAT3 REST ATF3 ZNF143 TCF3 CTBP2 TCF12 RCOR2 JUNB NFIL3 SUZ12 SP1 HMG20A THAP11 CHD7 SCRT1 MYC SCRT2 TEAD4 MAZ ZNF362 E2F4 NFE2 IKZF1 CEBPA ZGPAT MNT BCOR PRPF4 THAP1 GABPA ETS1 RFX5 RCOR1 TAF7 FOSL1 USF1 POU5F1 YY1 MIER3 ELF1 GLIS1 EGR2 ZZZ3 POU2F2 ZEB1 HDAC2 RAD21 ZFP69B SOX6 ZEB2 RNF2 ZNF384 HNF4A SP2 EZH2 SAP30 ZHX2 NFRKB CBX1 ZMYM3 TBP GTF3C2 SP4 GTF2F1 SETDB1 SPI1 ATF2 ADNP PAX5 GATA2 FOXA1 ZNF146 CBX5 FOXA2 NR2F2 FOXA3 BCL11A RXRA CTBP1 E2F6 SP5 HLF HOMEZ POLR2A ZNF48 PML FOXP2 NR2C2 HDAC1 SRF ZFHX2 TFAP4 HNF4G KDM5B SMAD5 ZBTB40 JUND SMARCA4 RBBP5 KLF1 CHD1 TRIM28 GATA1 GATA3 CBX3 KDM4A SIN3A PHF8 GFI1B NANOG CREB1 FOXK2 CTCFL CREBBP
